Paper: PMC8222984
Gene lists read by software from the paper's tables and supplementary files (Rummagene). Names were converted to human gene symbols, whatever the organism studied; row order is not kept.

Column: Table_1.docx-0-TRP_channel
Caption: cancer and propose the modulation of these interactions as therapeutic targets (Figure 1 and **Supplementary Table 1**)  Click here for additional data file
Genes (10): TRPC1 TRPC5 TRPC6 TRPM4 TRPM7 TRPM8 TRPV1 TRPV2 TRPV4 TRPV6
